Paper: PMC8775072
Source: Rummagene, which extracts columns of genes from supplementary tables. Genes are given as human symbols even where the study used another organism, and not in the table's order.

Column: foods-11-00217.nxml--Gene_Names
Caption: dehydrogenase [ubiquinone] 1 beta subcomplex subunit 11 (NDUFB11). As shown in Figure 4 and **Table 7**  Validation of the differentially expressed proteins (PKM, TNNT1, COX5A, FIS1, COX4I1, and NDUFB11) by western blottingp ValuePKMTNNT1COX5AFIS1COX4I1NDUFB11
Genes (6): COX4I1 COX5A FIS1 NDUFB11 PKM TNNT1
